Source: Rummagene, which extracts columns of genes from supplementary tables. Genes are given as human symbols even where the study used another organism, and not in the table's order.

Genes (5): CHRNA2, PRSS55, GNB3, DDIT4L, GNG7
Column: Table_8.xlsx-DrugBank-gene-drug-drug; Table_13.xlsx-DrugBank-gene-drug-gene
Caption: 5 biomarkers were found that targeted by 97 therapeutic drugs ( Figure 5A ; **Supplementary Table 8**)  Potential target drugs for 5 biomarkers predicted by DrugBank  Click here for additional data file

Genes (13): ZC3H11A, USF1, IRF4, ETS1, MAZ, TCF12, TBP, NRF1, SIN3A, CHD2, RCOR1, ELF1, HCFC1
Column: Table_9.xlsx-TF-miRNA-gene-node2; Table_12.xlsx-TF-miRNA-gene-TF
Caption: on and 13 TFs (ETS1, NRF1, USF1 and so on) ( Figure 5B ; **Supplementary Table 9**)  NetworkAnalyst predicted miRNA-biomarker and biomarker-TF relationship pairs  Click here for additional data file

Paper: PMC10711684
